Source: Rummagene, which extracts columns of genes from supplementary tables. Genes are given as human symbols even where the study used another organism, and not in the table's order.

Genes (5): KRT1 KRT10 KRT3 KRT5 KRT7
Column: RA-013-D3RA05336A.nxml--Sample
Caption: The comparison in the hysteresis index listed in **Table 5**  Hysteresis index of adsorption/desorption of CH4 on deep shale samplesK1dryK3DryK5K7K10

Paper: PMC10557107
